Source: Rummagene, which extracts columns of genes from supplementary tables. Genes are given as human symbols even where the study used another organism, and not in the table's order.

Genes (7): NOX4, GNE, IRAK1, PDE3A, BDNF, VEGFA, TRPM7
Column: jcm-10-00009.nxml--Analyzed_mRNAs

Paper: PMC7793080
